Paper: PMC4614807
Gene lists read by software from the paper's tables and supplementary files (Rummagene). Names were converted to human gene symbols, whatever the organism studied; row order is not kept.

Column: srep15662.nxml--Symbol
Caption: identification of 238 significantly differentially expressed genes in the degenerative human annulus fibrosus (Supplementary **Table 1**)  Microarray gene expression comparison of human annulus fibrosus cellsIGFBP3GREM1PMAIP1GDF15IFIT3MGST1TFPIIFIT1IFIT2GBP1GPR64SOD3CHADLOXL4LYVE1BANK1IBSP
Genes (17): ADGRG2 BANK1 CHAD GBP1 GDF15 GREM1 IBSP IFIT1 IFIT2 IFIT3 IGFBP3 LOXL4 LYVE1 MGST1 PMAIP1 SOD3 TFPI
